Paper: PMC12472233
Gene lists read by software from the paper's tables and supplementary files (Rummagene). Names were converted to human gene symbols, whatever the organism studied; row order is not kept.

Column: pharmaceuticals-18-01249.nxml-Table_2-Primers
Genes (6): CXCL8, CCL20, IL17A, CXCL1, CXCL2, CCL2
